Paper: PMC8220895
Source: Rummagene, which extracts columns of genes from supplementary tables. Genes are given as human symbols even where the study used another organism, and not in the table's order.

Column: fneur-12-683275.nxml--Gene
Caption: Hcy levels than the CC (P < 0.001) or CT (P < 0.001) genotype (**Table 2**)  Effects of SNPs in genes encoding OCM-related enzymes on Hcy levels in patients with epilepsyGCPIIFOLR1FOLR2SLC19A1DHFRMTHFD1MTHFRTCN2MTRRBHMTDNMT1DNMT3aDNMT3b
Genes (11): FOLH1, DNMT1, MTRR, FOLR2, SLC19A1, DHFR, MTHFD1, FOLR1, TCN2, BHMT, MTHFR
